Paper: PMC6644528
Source: Rummagene, which extracts columns of genes from supplementary tables. Genes are given as human symbols even where the study used another organism, and not in the table's order.

Column: Data_Sheet_1.docx-1-Correlated_Gene
Caption: significant prognostic significance of HHLA2 was determined in 10/20 tumors in this pan-cancer analysis (**Supplementary Table 1**)  Click here for additional data file
Genes (10): SLC22A7, FUT6, LGALS2, SLC39A5, ASPDH, RBP5, BBOX1, TMEM82, APOM, SLC23A3

Column: Data_Sheet_1.docx-3-IP
Caption: significant prognostic significance of HHLA2 was determined in 10/20 tumors in this pan-cancer analysis (**Supplementary Table 1**)  Click here for additional data file
Genes (5): HSF1, HOXC9, SMAD1, GATA3, BATF
